Paper: PMC2790859
Source: Rummagene, which extracts columns of genes from supplementary tables. Genes are given as human symbols even where the study used another organism, and not in the table's order.

Column: bcr2419-S1.XLS-CDK4_Breast_33_ANOVA_Fig_1_Clus-Unnamed_2
Caption: the cell classification markers and response markers are available online (see Additional data files **1**)  Additional file 1Excel file containing a table that lists the genes from the ANOVA of sensitive cell lines versus resistant cell lines  Click here for file
Genes (421): H2AC12, KLHL7, GJC1, TMEM254, DEPTOR, ADIRF, MYO6, SCGB2A2, PTX3, USP1, LYAR, EIF5A2, CREB3L4, C21orf91, PRTFDC1, TFF1, CALHM6, P3H2, PDP1, UCK2, TMBIM4, STARD10, ADGRV1, PLIN2, SFRP1, MAN1C1, PSMC5, AKR1B15, SH3BGRL, XBP1, RNF103, MALT1, DCBLD2, VAV3, PJA1, GALNT10, TFDP1, COLGALT1, PDCD4, RABEP2, ZG16B, PRRT3, PLA2G7, PRR15L, GAS1, SPOP, GBP5, EYA4, KRT8, SIDT2, SLC16A6, SLC35B1, CTNNA1, ESRP2, TMEM167A, FYCO1, CXXC5, TRIM68, PRNP, SNF8, COQ5, APPBP2, CAV1, SEH1L, CIRBP, DZIP1, NMI, RND3, DCPH1, CFD, ITPK1, MAP4K4, PTTG1, MAGED2, NDC80, CERS2, ATF3, HAUS6, CRYL1, TM7SF2, TUBB6, POLR1E, RCN1, CEBPD, CAV2, CRYM, VSNL1, PRKD3, GFPT2, RBM47, PTPN2, BLVRB, TPCN2, RSAD1, MREG, SEC61G, TMEM205, PIMREG, ARL4C, RNASET2, ACOT2, GRHL2, CSTB, AR, GRK5, BLTP2, LRP10, B3GNT5, NRG2, DYNLRB2, CDC20, ZNF552, ABAT, KLHL29, ENTPD2, HID1, AKR1B1, ARL6IP6, DSE, AKT1, NHERF1, CLIC4, CALCOCO2, PER2, HERC5, UBE2Z, H2AC11, MLPH, XYLT2, FAM174B, YBX1, C11orf52, LHFPL6, RANBP3L, RECK, H2AC18, SLC22A23, TLR2, ICA1, CYB561, THSD4, FSTL1, LMCD1, TFAP2B, TEX2, ZFYVE21, ABCG1, PFDN5, MYO10, IGF2BP2, H2BC13, KIAA0513, CLDN3, DCUN1D5, OSBPL3, RTP4, NFE2L3, HJURP, TMEM134, CCDC18, CRADD, DDR2, JAG1, CISH, ABHD17C, TAF1D, AGR3, SURF1, FBXO31, TMEM141, TTC39A, LYN, CELSR1, CMTM7, SLC9A6, GATA3, IDO1, SUMF1, IGFBP5, ARHGEF4, MRPL27, CUEDC1, POGLUT2, IFT20, ZNF652, HMGA2, SMARCD2, IFRD1, FXYD5, ELAPOR1, SEMA3A, FOXA1, DDR1, KIAA1549L, PSMB8, H2AC16, NECTIN3, TUBB3, COL6A2, VAMP8, SESTD1, EOLA2, NMT2, MSX2, NINJ1, PMAIP1, CCND1, BTG3, HLA-C, P4HTM, CCNE1, SCAMP2, CYB5R1, CNKSR3, PUM3, ADORA2B, EIF4B, NAB1, FOXF2, NME3, UBE2E3, IFIT3, MSN, EIF2AK2, INPP5J, PBX1, C1S, ABCC11, TTC6, MED30, PEX11A, IVNS1ABP, ETS2, CLTC, MMP1, NFE2L2, PHB1, CBX3, TBC1D9, TP53INP1, CTNND2, TOX3, SDSL, CKS2, TMED2, HOXA4, UTP11, DNMT1, TFF3, PCOLCE2, TTK, ZNF608, H2AC8, PGCKA1, MID1, CHST6, CD164, ASAP1, COMT, KRT33A, HAGH, SPDEF, SLCO3A1, PTTG2, NASP, CD83, SLC40A1, CFI, CCDC9B, IMPA2, LRP3, KDM1A, RPS6KA5, CLN3, SPRY2, CSRP1, PXMP4, PNPLA4, TOP1MT, H2AC4, TOM1L1, RB1, SULT2B1, SLC66A3, GID8, ASPM, GADD45A, BIRC2, H2BC5, BAG2, TP53BP2, RBMS1, RABAC1, FMOD, ATP7B, EPS8L1, EXT1, RGS2, PCP4, FAAH2, ATOSA, MB, ANXA9, PPT1, CENPF, TOB1, RGL2, CAMTA1, SMIM14, SELENOP, EPS8L2, LAMA4, TSKU, CARD14, PDGFC, CNTNAP3, LBR, EPN3, YBX3, H2BC11, LMO2, MINDY1, C1R, LARGE1, FAM174A, IFIT2, ELL3, ICAM1, SERTAD3, HILPDA, PSAT1, CACNB3, CCDC80, ANLN, ZNF467, CCDC88A, HS3ST1, OTOR, RGS20, CANT1, PSCA, SNRNP25, SOD2, CDS1, SHROOM2, RSPH1, ULK3, FGF2, PPFIBP1, H2BC17, ELMOD2, DENND2A, LOXL2, CDCA7L, NUDT4, ENPP1, S100A16, FAH, IGF2BP3, H1-2, DEPDC1, AGR2, TSPAN1, HMGN4, SEC16A, CYCS, H2AC25, TGFB3, CTPS1, BCAS1, ATP6AP1, ST6GALNAC2, KRT19, METRN, GPR160, PPDPF, DNAJA4, H4C12, NFKBIZ, PLEKHF2, GALNT6, ALDH6A1, RAB11A, ARHGAP21, NFIL3, CCNG2, TUT4, TRPS1, NPDC1, CDKN2A, HLA-A, SMOX, ATP5MC2, LAMC1, EVA1A, VMP1, TYMS, CDCA8, SESN1, ST3GAL1, H2BC14, CHEK1, PBX4, BLVRA, CD44, CYTH3, TSPAN13, FKBP7, HLA-G, GPRC5C, GFOD1, RUNX3, BUB1, ATP6V1G1, H3C10, PSMB9, REEP6, SYNGR2, EMP2, TMED3, H2AC14
